Gene lists read by software from the paper's tables and supplementary files (Rummagene). Names were converted to human gene symbols, whatever the organism studied; row order is not kept.

Genes (655): AAK1, AARS1, ABCE1, ABCF1, ABCF2, ACACA, ACBD3, ACIN1, ACLY, ACSL3, ACTB, ACTBL2, ACTR2, ACTR3, ADAM22, ADAMTS12, ADAMTSL4, ADAR, ADH5, AEN, AFF4, AGAP3, AHCTF1, AHCY, AHNAK, AKAP17A, ALDOA, ALDOC, ALKBH7, ANHX, AP1G1, AP3B1, AP3D1, APEX1, AQR, ARHGAP11A, ARHGEF1, ARHGEF2, ARMCX1, ARPC1B, ARSG, ASNS, ATAD2, ATIC, ATP1A2, ATP2A2, ATXN2L, BASP1, BAZ1A, BBIP1, BBS7, BCKDHA, BCLAF1, BOP1, BPIFA2, BRD1, BRIX1, BTF3, BUB3, C1orf174, C1orf35, C8orf33, CACYBP, CAD, CALR, CAPN2, CAPZB, CBX8, CC2D1A, CCDC137, CCDC86, CCDC87, CCNL1, CCT2, CCT3, CCT4, CCT5, CD63, CDC45, CDC5L, CDCA2, CDCA8, CDK13, CEBPZ, CFL1, CHD9, CHORDC1, CHRNA5, CKAP2, CKLF, CKM, CLTC, COIL, COPA, COPB1, COPG1, CORO1C, COX5A, CPNE1, CPNE3, CPSF6, CPSF7, CSN1S1, CSN2, CYFIP2, DDX17, DDX18, DDX21, DDX23, DDX24, DDX27, DDX31, DDX39A, DDX3X, DDX47, DDX5, DDX50, DDX52, DDX55, DDX56, DEK, DHX15, DHX36, DHX37, DHX38, DHX9, DIMT1, DKC1, DLGAP5, DNAI3, DNAJA2, DNAJC9, DNMT1, DNTTIP2, DSG1, DTX3, DYNC1H1, DYNC1LI2, EARS2, EBNA1BP2, EEF1A1, EEF1A2, EEF1G, EEF2, EFTUD2, EIF2AK2, EIF2S3, EIF3A, EIF3CL, EIF3D, EIF4A1, EIF4G1, EIF4G2, EIF5B, ENO1, EPRS1, EPSTI1, EXOSC10, FABP5, FAM227A, FASN, FAU, FBLL1, FGF2, FIP1L1, FLG2, FLII, FLNA, FN1, FNIP2, FRG1, FSCN1, FTH1, FTSJ3, GANAB, GAPDH, GART, GDI2, GFPT1, GMNN, GNAI2, GNB1, GNB2, GNL1, GNL2, GNL3, GNL3L, GPATCH4, GSTP1, GTF2A1, GTF2E2, GTF2F1, GTF2H4, GTPBP4, GTSE1, H1-10, H1-2, H1-4, H1-5, H2AC1, H2AC20, H2BC21, HBQ1, HDLBP, HELZ2, HERC5, HK1, HKDC1, HNRNPA1, HNRNPA3, HNRNPH1, HNRNPK, HNRNPL, HNRNPM, HNRNPU, HNRNPUL1, HNRNPUL2, HP1BP3, HRNR, HSP90B1, HSPA4, HSPA6, HSPA8, HSPA9, HSPB1, HSPH1, HUWE1, IARS1, IDI2, IFI16, IFRD2, IGF2BP2, INCENP, IQGAP1, ISG15, ISG20L2, ISX, ITSN2, KARS1, KHSRP, KIF18A, KIF18B, KIF23, KIF2A, KIF2C, KIF5B, KIFC1, KPNA2, KPNA6, KPNB1, KPRP, KRT1, KRT10, KRT14, KRT16, KRT17, KRT2, KRT5, KRT6A, KRT6B, KRT9, KRTAP19-5, KRTAP3-1, KRTAP9-8, LARP4, LARP4B, LARS1, LASP1, LBR, LDHA, LDHB, LIMA1, LLPH, LMNA, LRRC47, LRRC59, LUC7L2, LUC7L3, LUZP1, LYAR, MACF1, MACROH2A1, MAGEC2, MAGED2, MAP4, MAP7D1, MARK3, MAT2A, MATN2, MATR3, MBD2, MBNL1, MCCC1, MCM3, MCM6, MCM7, MCM9, MDC1, MEX3A, MKI67, MNDA, MPLKIP, MPV17L, MRPL14, MRPL15, MRPL2, MRPL20, MRPL22, MRPL32, MRPL34, MRPL38, MRPL9, MRPS11, MRPS14, MRPS15, MRPS18A, MRPS9, MTDH, MTHFD1, MUTYH, MYADM, MYBBP1A, MYCBP2, MYH9, MYLK, MYO1B, MYO1C, MYO1E, MYO6, MYOF, NACA, NAT10, NCKAP1, NCOR1, NFATC2, NFX1, NGDN, NHP2, NOC3L, NOL10, NOL7, NOL9, NOLC1, NOM1, NONO, NOP14, NOP16, NOP2, NOP56, NOP58, NPEPPS, NPLOC4, NPM1, NSA2, NSUN2, NUCLEOLIN, NUDCD1, NUFIP2, NUMA1, NUP153, NUP155, NUSAP1, OASL, OTUD4, P4HA1, P4HA2, PA2G4, PABPC1, PACS1, PAF1, PALLD, PARP12, PC, PCBP1, PCCA, PCDHAC2, PCF11, PDCD11, PDHB, PES1, PFAS, PHF3, PHF6, PHF8, PHIP, PHLDB2, PIK3AP1, PKM, PLCB3, PLEC, PLEKHA5, PLEKHA6, PLEKHA7, PLRG1, PML, POLDIP3, POLR1G, POLR2A, POLR3A, POM121C, POP1, POP5, PPA1, PPIB, PPIG, PPIL4, PPP1CA, PRC1, PRDX2, PRDX6, PRKCI, PRKDC, PRMT1, PRP4K, PRPF3, PRPF31, PRPF38A, PRPF40A, PRR11, PRRC2A, PRRC2B, PRRC2C, PSMA6, PSMC1, PSMC2, PSMD2, PTBP1, PYGM, RAB17, RAB3A, RAB3GAP2, RACGAP1, RAD23B, RAI1, RAN, RBBP6, RBM15, RBM27, RBM39, RCC1, RCC2, RECQL, REEP2, REEP5, RIOK2, RNF169, RNF213, RNH1, ROBO3, RPF2, RPL10, RPL10A, RPL11, RPL12, RPL13, RPL13A, RPL14, RPL15, RPL17, RPL18, RPL18A, RPL19, RPL21, RPL22, RPL23, RPL23A, RPL24, RPL26, RPL27, RPL27A, RPL28, RPL29, RPL3, RPL30, RPL31, RPL32, RPL35, RPL36, RPL36AL, RPL37A, RPL4, RPL5, RPL6, RPL7, RPL7A, RPL7L1, RPL8, RPL9, RPS11, RPS13, RPS14, RPS15A, RPS16, RPS18, RPS19BP1, RPS2, RPS20, RPS23, RPS24, RPS25, RPS27A, RPS27L, RPS29, RPS3, RPS3A, RPS4X, RPS5, RPS6, RPS7, RPS8, RPS9, RPSA, RRP1, RRP12, RRP1B, RRP7A, RRS1, RSL1D1, SAFB2, SART1, SCAF1, SCAF11, SCAF8, SDK2, SEC13, SEC22C, SEC24C, SERBP1, SERPINH1, SF3B3, SHMT2, SHROOM3, SIRT5, SLC3A2, SLTM, SLX9, SMARCA1, SMCHD1, SND1, SNIP1, SNRNP200, SNRNP27, SNRNP48, SNRNP70, SNRPB, SNW1, SON, SP110, SP5, SPATA31F1, SPATS2L, SPRR2D, SREK1IP1, SRP14, SRP72, SRRM1, SRRM2, SRSF1, SRSF11, SRSF3, SRSF6, SRSF7, SRSF8, SSH3, SSRP1, STARD3, STAT1, STMN1, STX5, SUB1, SUGP2, SUMO3, SUPT16H, SUPT5H, SURF6, SV2A, SVIL, SYNCRIP, TAF1A, TAGLN2, TARDBP, TARS1, TAX1BP3, TCERG1L, TCOF1, TCP1, TDRD7, TEX10, TGM2, THOC2, THRAP3, TJP1, TK1, TLN1, TMA16, TMEM217, TMPO, TMPRSS11E, TOR4A, TPR, TPRN, TPX2, TRA2B, TRAP1, TRIP12, TRMT10C, TRPT1, TSR1, TTLL12, TUBA1B, TUBA1C, TUBB, TUBB4B, TUBB6, TUFM, TXLNA, U2AF2, U2SURP, UBA1, UBR4, UBTF, UHRF1, UIMC1, UNC13B, USP36, USP39, UTP14A, UTP15, UTP18, UTP23, UTP3, VCL, VCP, VIM, WARS1, WDR1, WDR46, WDR77, XRN2, YBX1, ZC2HC1A, ZC3H15, ZC3HAV1, ZNF114, ZNF217, ZNF461, ZNF512, ZNF512B, ZNF598, ZNF638, ZNF665, ZNF711, ZNFX1, ZRANB2, ZYX
Column: spectrum00145-21_supp_2_seq1.xlsx-ORF20_rep_1-Gene_Symbol

Genes (427): AARS1, ABCE1, ABCF2, ACIN1, ACLY, ACTB, ACTBL2, ADAMTS12, AHCY, AKAP17A, AKR1B1, ANLN, ANXA1, ARG1, ARHGAP28, ARHGEF2, ARL6IP4, ATIC, ATP2A3, ATP5F1A, ATXN2, BAZ1A, BBS7, BCKDHA, BRD2, BTF3, C1orf35, C8orf33, CAAP1, CACTIN, CAD, CAPN2, CARD14, CCDC171, CCN1, CCNL1, CCT2, CCT3, CCT4, CCT5, CCT6A, CD2BP2, CDC5L, CDCA2, CDK11A, CDK12, CDK13, CEBPZ, CEP170, CKAP2, CLTC, COIL, COL18A1, COPA, COPG1, CORO1C, CPNE1, CPSF6, CPSF7, CSN2, CSN3, DDX17, DDX18, DDX21, DDX23, DDX24, DDX39A, DDX3X, DDX47, DDX5, DDX50, DDX56, DEK, DHX15, DHX38, DHX8, DHX9, DIDO1, DNTTIP2, DOCK8, DPY30, DTX3, EBNA1BP2, EEF1A1, EEF1G, EEF2, EFTUD2, EIF3B, EIF3CL, EIF3D, EIF4G1, EPRS1, FAM76B, FASN, FIP1L1, FLG2, FLNA, FN1, FRG1, FTSJ3, GANAB, GAPDH, GART, GDI2, GFPT1, GMPS, GNB2, GNL2, GNL3, GPATCH4, GPRIN2, GSK3A, GTPBP4, H1-2, H1-4, H1-5, H2AC21, H2AC25, H2AZ2, H2BC14, HADHA, HEATR3, HERC5, HK1, HKDC1, HNRNPA1, HNRNPA2B1, HNRNPA3, HNRNPH1, HNRNPK, HNRNPL, HNRNPU, HNRNPUL1, HNRNPUL2, HRNR, HSD17B4, HSDL2, HSP90AB1, HSPA4L, HSPA6, HSPA8, HSPB1, IFI16, IFIT1, IMPDH2, INCENP, INSL4, IQGAP1, ISCA1, ISG15, JMJD6, JUP, KHSRP, KIF14, KIF23, KIF2C, KIF5B, KPNA5, KPNB1, KRT1, KRT10, KRT13, KRT14, KRT16, KRT17, KRT2, KRT5, KRT6A, KRT80, KRT9, LACTB, LARP1, LARP4, LARP4B, LARS1, LBR, LDHA, LDHB, LLPH, LMNA, LRRC59, LSG1, LUC7L, LUC7L2, LUC7L3, LUZP1, MACF1, MACROH2A1, MAGED2, MAP4, MAP7D1, MARK3, MATR3, MBD2, MCCC1, MDC1, MKI67, MOGS, MPLKIP, MRPL14, MRPL20, MRPL21, MRPL32, MRPL35, MRPS11, MRPS14, MRPS9, MTHFD1, MYBBP1A, MYH9, MYO1B, MYO1C, MYO1E, NACA, NARS1, NAT10, NEMF, NFX1, NHP2, NHSL3, NOC3L, NOLC1, NOM1, NONO, NOP14, NOP16, NOP2, NPAT, NSA2, NUCLEOLIN, NUFIP2, NUMA1, NUP153, NUP155, NUSAP1, OASL, PABPC4, PARD3, PARP1, PARP12, PC, PCBP3, PCCA, PCF11, PHC3, PHF20, PHF6, PHF8, PKM, PLCB3, PLEC, PLEKHA5, PLOD1, POLDIP3, POM121C, PPIG, PPIL4, PPP2R2A, PRDX1, PRDX4, PRKCI, PRKDC, PRMT1, PRP4K, PRPF38A, PRRC2A, PRRC2B, PRRC2C, PSMC1, PSMD2, PTBP1, PTOV1, RAN, RBM26, RBM27, RBM33, RBM39, RBMX2, RCC1, RIOK2, RNF169, RNH1, RP9, RPL10, RPL10A, RPL11, RPL12, RPL13, RPL14, RPL15, RPL17, RPL18, RPL18A, RPL19, RPL21, RPL23, RPL23A, RPL24, RPL26, RPL27A, RPL28, RPL29, RPL3, RPL32, RPL35, RPL36, RPL36AL, RPL37A, RPL4, RPL5, RPL6, RPL7, RPL7A, RPL8, RPL9, RPN1, RPS11, RPS13, RPS14, RPS16, RPS18, RPS2, RPS20, RPS23, RPS24, RPS25, RPS27A, RPS3, RPS3A, RPS4X, RPS5, RPS6, RPS7, RPS8, RPS9, RRP1, RRP12, RRP1B, RRP7A, RRP8, RRS1, S100A8, S100A9, SART1, SCAF1, SCAF11, SERPINH1, SF3B2, SF3B3, SFPQ, SHROOM3, SLC25A6, SLITRK3, SLTM, SMCHD1, SND1, SNIP1, SNRNP200, SNRNP27, SP110, SPICE1, SPRR1B, SREK1IP1, SRP54, SRRM1, SRRM2, SRSF11, SRSF3, SSRP1, STAT1, STK10, STK4, SUGP2, SURF6, SVIL, TAGLN2, TCOF1, TCP1, TGM2, THOC2, THRAP3, THSD1, TJP1, TLN2, TMA16, TMPO, TMTC3, TOP1, TPX2, TRA2B, TRIP12, TRIP13, TRMT1, TSC2, TSFM, TUBA1B, TUBB, U2AF2, U2SURP, UBA1, UBE2O, UBE2V2, UBTF, UGDH, UHRF1, UTP14A, UTP15, UTP18, UTP23, UTP3, VIM, WDR1, YBX1, YPEL3, ZC3HAV1, ZCCHC17, ZFP91, ZNF114, ZNF217, ZNF385A, ZNF512, ZNF512B, ZNF598, ZNF638, ZNF706, ZNF800, ZNFX1
Column: spectrum00145-21_supp_2_seq1.xlsx-ORF20_rep_2-Gene_Symbol

Genes (312): AARS1, ABCE1, ABCF2, ACIN1, ACLY, ACTB, ACTBL2, ADAMTS12, AHCY, AKAP17A, ANKHD1, ARHGEF2, BAZ1A, C1orf35, CAPN2, CAVIN1, CCT2, CCT3, CEBPZ, CGAS, CKAP2, CLTC, COIL, COPA, COPG1, CORO1C, CPNE1, CPSF6, CPSF7, CSN2, CYFIP2, DDX17, DDX18, DDX21, DDX23, DDX24, DDX39A, DDX3X, DDX47, DDX5, DDX50, DDX56, DEK, DHX15, DHX38, DHX9, DNTTIP2, DTX3, EBNA1BP2, EEF1A1, EEF1G, EEF2, EFTUD2, EIF3CL, EIF3D, EIF4A1, EPRS1, FASN, FIP1L1, FLG2, FLNA, FN1, FRG1, FTSJ3, GANAB, GAPDH, GART, GDI2, GFPT1, GNB2, GNL2, GNL3, GPATCH4, GTPBP4, H1-2, H1-4, H1-5, H4C1, HERC5, HK1, HKDC1, HNRNPA1, HNRNPA3, HNRNPH1, HNRNPK, HNRNPL, HNRNPU, HNRNPUL1, HNRNPUL2, HRNR, HSP90B1, HSPA1B, HSPA6, HSPA8, HSPB1, IFI16, INCENP, IQGAP1, ISG15, KHSRP, KIF23, KIF2C, KIF5B, KPNB1, LARP4, LARP4B, LARS1, LBR, LDHA, LDHB, LLPH, LMNA, LRRC59, LUC7L2, LUC7L3, LUZP1, MACF1, MACROH2A1, MAGEC2, MAP4, MAP7D1, MARK3, MATR3, MBD2, MCCC1, MDC1, MKI67, MPLKIP, MRPL14, MRPL20, MRPL32, MRPS11, MRPS14, MRPS9, MTHFD1, MYBBP1A, MYH9, MYO1B, MYO1C, MYO1E, NACA, NAT10, NFX1, NHP2, NIFK, NOC3L, NOLC1, NOM1, NONO, NOP14, NOP16, NOP2, NOP53, NSA2, NUCLEOLIN, NUFIP2, NUMA1, NUP153, NUP155, NUSAP1, OASL, PARP12, PC, PCCA, PCF11, PHF3, PHF6, PHF8, PKM, PLCB3, PLEC, PLEKHA5, POLDIP3, POM121C, PPIG, PPIL4, PRKCI, PRKDC, PRMT1, PRP4K, PRPF38A, PRRC2A, PRRC2B, PRRC2C, PSMC1, PSMD2, PTBP1, RACK1, RAN, RBBP6, RBM15, RBM27, RBM39, RBM8A, RCC1, RIOK2, RNF169, RNH1, RPL10, RPL10A, RPL11, RPL12, RPL13, RPL14, RPL15, RPL17, RPL18, RPL18A, RPL19, RPL21, RPL23, RPL23A, RPL24, RPL26, RPL27A, RPL28, RPL29, RPL3, RPL32, RPL35, RPL36, RPL36AL, RPL37A, RPL4, RPL5, RPL6, RPL7, RPL7A, RPL8, RPL9, RPS11, RPS13, RPS14, RPS16, RPS18, RPS2, RPS20, RPS23, RPS24, RPS25, RPS26, RPS27A, RPS3, RPS3A, RPS4X, RPS5, RPS6, RPS7, RPS8, RPS9, RRP1, RRP12, RRP1B, RRP7A, RRS1, SART1, SCAF1, SCAF11, SERPINH1, SF3B3, SHROOM3, SLTM, SMCHD1, SND1, SNIP1, SNRNP200, SNRNP27, SP110, SREK1IP1, SRRM1, SRRM2, SRSF11, SRSF3, STAT1, SUGP2, SURF6, SVIL, TAGLN2, TCOF1, TCP1, TGM2, THOC2, THRAP3, TJP1, TMA16, TMPO, TPX2, TRA2B, TRIP12, TUBA1B, TUBB, U2AF2, U2SURP, UBA1, UHRF1, UTP11, UTP14A, UTP15, UTP18, UTP23, UTP3, VIM, WDR1, YBX1, ZC3HAV1, ZNF114, ZNF217, ZNF512, ZNF512B, ZNF598, ZNF638, ZNFX1
Column: spectrum00145-21_supp_2_seq1.xlsx-high_confidence_list-ORF20_interactors

Paper: PMC8552657
